Gene lists read by software from the paper's tables and supplementary files (Rummagene). Names were converted to human gene symbols, whatever the organism studied; row order is not kept.

Genes (313): ABCA1, ABCB11, ABHD2, ACAP2, ACOX1, ACP3, ACSL1, ACSS2, ADCY1, ADCY9, ADGRG6, AFF4, AGAP1, AGL, AIF1L, AKR1B10, ALDH6A1, ANGEL1, ANKRD44, ANKRD50, ANKRD52, ANO6, ARHGAP23, ARL5B, ASB13, ATF6, ATP11A, ATP11B, ATP13A3, ATP2A1, ATP2A2, ATP7A, ATP7B, ATRN, B3GALT5, BACH2, BICC1, BRD4, BSN, CBL, CCDC157, CD276, CDC50A, CDC50B, CDH6, CERS6, CHRDL1, CIART, CKAP4, CLCN5, CLDN1, CLOCK, CLSTN1, CNNM4, COLGALT2, CPD, CRIM1, DAG1, DENND5B, DEPTOR, DHCR24, DHCR7, DIP2C, DPY19L3, DSP, DUSP16, EDEM1, EGFR, EMC1, ERC1, ERN1, ETNK1, EXD2, EXOC4, EXTL3, EYA1, F9, FAABTP, FABP4, FADS1, FADS2, FAM168A, FAM20B, FAM91A1, FASN, FAT1, FBXL7, FLRT2, FNIP2, FOXN2, FOXO3, FRRS1, FZD5, GABBR2, GALNT10, GASK1B, GCNT2, GDF15, GFOD1, GFPT1, GLA, GLCE, GNAQ, GPAM, GPR107, GPR75, GPT2, GSTA3, GXYLT1, H6PD, HAL, HEG1, HIPK1, HIPK2, HIPK3, HMGCR, HMGCS1, HNF4A, HSD17B7, IDS, IGSF11, INHBC, INMT, INSR, ITGA1, ITGAV, KCNMA1, KCNT2, KCTD2, KDM5A, KIAA0040, KIAA1671, KLB, KLF9, KREMEN1, LEPR, LMBRD2, LNPEP, LPGAT1, LPIN1, LPIN2, LPP, LRBA, LRP1, LRP3, LRP6, LRRC3, LRRC58, LRRC8B, LYSMD3, MAB21L3, MAN1A2, MAN2A1, MARCHF1, MARCHF6, MBNL3, MBOAT2, MCCC2, MEGF9, MIB1, MITF, MLEC, MRM3, MSMB, MTX3, MYL6B, NCOA2, NF1, NFIA, NFIX, NIP7, NIPAL3, NIPSNAP1, NOS1AP, NOTCH2, NPC1L1, NR6A1, NRCAM, NRP2, NT5DC3, OPA3, P2RY14, PANK1, PANX1, PARD3B, PARD6B, PARS2, PATJ, PAX8, PCDH19, PCSK5, PCYOX1, PCYT1A, PDHA1, PDP2, PDPK1, PGC, PGM2, PIGG, PIP4K2B, PKD2L1, PKNOX2, PLCB1, PLXNA4, PRDM6, PREX2, PRKAR2A, PRKN, PRLR, PRNP, PRR15, PRUNE2, PSD3, PSMD10, PTGFRN, PTPN11, PTPRJ, RAB1B, RANBP10, RASL10B, RBPJ, RDH11, RFFL, RNF125, RNF185, S100A8, SCARB1, SCD, SELENOI, SEMA5A, SEMA5B, SERINC5, SERPINB6, SESN3, SFT2D2, SH3TC2, SIK2, SLC13A5, SLC15A1, SLC1A2, SLC25A15, SLC2A9, SLC30A1, SLC35E2B, SLC36A1, SLC38A12, SLC38A4, SLC41A2, SLC4A4, SLC5A1, SLC7A1, SLC7A2, SLCO1A2, SMC1A, SMPD3, SNCA, SNPH, SNTB2, SPACA3, SPEF2, SPIB, SPOCK1, SPRY3, SRXN1, ST3GAL1, STON2, STRN, STXBP4, SVEP1, SYN3, TAB3, TADA2B, TBL1XR1, TEAD1, TENT5C, TFRC, TGFBR1, THNSL2, TMED2, TMED5, TMED6, TMEM106B, TMEM245, TMTC3, TNNC1, TOM1L2, TPH1, TPSB2, TRAM2, TRIM25, TSHZ2, TYW1, UGGT1, UGT3A2, UHMK1, UNC5A, URB2, USF3, USH1C, USP31, VAMP7, VANGL1, WBP1L, WDTC1, WNK1, XYLT1, YAP1, ZBTB16, ZBTB20, ZC3HAV1, ZNF609, ZNF652, ZSWIM5
Column: 41598_2022_8057_MOESM10_ESM.xlsx-Stable_7_T1_vs_T3_DEGs_list-Unnamed_2
Caption: triglyceride biosynthetic process, and fatty acid metabolic process (Tables 3 and 4, Supplementary Tables **7**)  Supplementary Table 7

Genes (5): AKR1B10, ATP2A1, FABP4, MYL6B, TNNC1
Column: 41598_2022_8057_MOESM12_ESM.xlsx-Stable_9_KEGG_pathway-Unnamed_5
Caption: enriched for the identified DEGs (P < 0.05 and P < 0.1; Supplementary Table **9**)  Supplementary Table 9

Genes (13): ACTA1, AK4, ANKRD26, ANXA13, FBLN2, MYH7, MYL2, PRUNE2, SUSD2, TNNC1, TNNT1, TOPAZ1, TRIM5
Column: 41598_2022_8057_MOESM8_ESM.xlsx-STable_5_DEGs_CW-Unnamed_2
Caption: we defined hepatic genes as differentially expressed according to the following criteria: a ≥ 1.**5**  Supplementary Table 5

Paper: PMC8901683
